Paper: PMC11796167
Gene lists read by software from the paper's tables and supplementary files (Rummagene). Names were converted to human gene symbols, whatever the organism studied; row order is not kept.

Column: 43058_2025_699_MOESM1_ESM.pdf-1-S13
Genes (7): RPS15 RPS16 RPS17 RPS18 RPS19 RPS20 RPS21
